Paper: PMC10847732
Source: Rummagene, which extracts columns of genes from supplementary tables. Genes are given as human symbols even where the study used another organism, and not in the table's order.

Column: mmc2.xlsx-Sheet1-Unnamed_5
Genes (30): AR, ATM, ATR, BARD1, BRCA1, BRCA2, BRIP1, CDH1, CDK12, CHEK2, CYLD, FANCA, FOXA1, HSD3B1, MLH3, MSH2, MSH6, MYCN, NCOR1, NCOR2, PALB2, PIK3CA, PMS2, PTEN, RAD51B, RAD51C, RAD54L, RB1, SPOP, TP53
